Paper: PMC12531425
Gene lists read by software from the paper's tables and supplementary files (Rummagene). Names were converted to human gene symbols, whatever the organism studied; row order is not kept.

Column: CAC2-45-1309-s001.xlsx-Supplemenatary_Table_S2-Supplementary_Table_S2_qRT-PCR_primers
Genes (45): ADGRG2 BCLAF3 CBLL2 CDC14A CDC45 CNKSR2 EIF1AX GPR88 GRIPAP1 HDAC6 ITGA5 KLHL34 MAP3K15 MAP7D2 MBTPS2 MYCN MYO18B NFATC4 NUAK1 OTOGL OTUD5 PAWR PDHA1 PHEX PHKA2 PIM2 PLXNC1 PODXL PPEF1 PPP1R12A PQBP1 RPS6KA3 RS1 SH3KBP1 SLC35A2 SMPX SMS SPINK5 SUV39H1 SYT1 TFE3 TIMM17B VCAM1 WAS YY2
